Paper: PMC9953349
Source: Rummagene, which extracts columns of genes from supplementary tables. Genes are given as human symbols even where the study used another organism, and not in the table's order.

Column: biomolecules-13-00333.nxml--Target
Caption: the crucial roles played by the CC chemokine system in the pathogenesis of IPF (**Table 2**)  Biological characteristics of CC chemokine functions in IPFCCL1CCL2CCL3CCL4CCL5CCL7CCL8CCL17CCL18CCL21CCL22CCL24
Genes (8): CCL1 CCL2 CCL21 CCL24 CCL3 CCR2 CCR4 CCR7

Column: biomolecules-13-00333.nxml--CCLs
Genes (12): CCL1 CCL17 CCL18 CCL2 CCL21 CCL22 CCL24 CCL3 CCL4 CCL5 CCL7 CCL8
